Paper: PMC10135852
Source: Rummagene, which extracts columns of genes from supplementary tables. Genes are given as human symbols even where the study used another organism, and not in the table's order.

Column: antioxidants-12-00921.nxml--Antibody_Target
Caption: unless otherwise stated. Antibodies against the following targets were utilized in the different studies (**Table 1**)  List of antibodies used in this studyMitofilin/Mic60MIA40OPA1MFN2CYPDVDAC1DRP1IRDye 800CW Goat anti-RabbitIRDye 680RD Goat anti-Mouse
Genes (5): MFN2, VDAC1, PPID, OPA1, CHCHD4
